Gene lists read by software from the paper's tables and supplementary files (Rummagene). Names were converted to human gene symbols, whatever the organism studied; row order is not kept.

Genes (8): CYP1A2, SULT1A1, GSTM1, PGR, NOS2, XPC, MUTYH, CYP1B1
Column: srep34902.nxml--Main_association_SNPs

Paper: PMC5054678
